Paper: PMC7981264 (part 2 of 6)
Source: Rummagene, which extracts columns of genes from supplementary tables. Genes are given as human symbols even where the study used another organism, and not in the table's order.

Column: NIHMS1666748-supplement-1666748_Supp_Data9.xlsx-Terms_with_Genes_up_grade_Glio-Symbol
Caption: for each proteomic signature of grade or stage (Fig. 5a and Fig. S9 and **Supplementary Data 9**)
Genes (976): AAAS, AATF, ABCF1, ACBD3, ACIN1, ACP1, ACTL6A, ACTL6B, ADA, ADAR, ADNP, ADRM1, ADSL, AGPS, AHCY, AHSA1, AIFM1, AK2, AKAP13, AKAP8L, AKAP9, ALDH18A1, ANKRD17, ANP32A, ANP32B, ANP32E, APEX1, API5, ARCN1, ARF4, ARHGEF2, ARID1A, ARID4B, ARK2N, ARMC8, ASH2L, ASNS, ATAD3A, ATF7IP, ATG9A, ATP6V1G1, ATXN10, ATXN2L, BAG6, BCAP31, BCAS2, BCAT1, BCCIP, BCL10, BCLAF1, BICD2, BID, BLMH, BOP1, BPHL, BPNT2, BRD2, BRD3, BRD4, BRD7, BRD8, BRD9, BUB3, BUD31, BZW1, BZW2, C1QBP, C9orf78, CACYBP, CAD, CALD1, CALR, CALU, CAND1, CARM1, CASP3, CBX1, CBX3, CBX5, CBX8, CCDC86, CCNK, CCT2, CCT3, CCT4, CCT5, CCT6A, CCT7, CCT8, CD2BP2, CD93, CDC27, CDC34, CDC37, CDC40, CDC5L, CDK12, CDK2, CDK6, CELF1, CELF2, CEP170, CEP43, CFDP1, CHD3, CHD4, CHERP, CHMP1A, CHORDC1, CIAPIN1, CLASRP, CLGN, CLPP, CNOT1, CNOT3, CNOT7, CNOT9, CNPY2, COG2, COIL, COL18A1, COL4A2, COL5A1, COL6A1, COLGALT1, COPB1, COPB2, COPE, COPS7B, COPZ1, CPNE1, CPOX, CPSF1, CPSF4, CPSF6, CREB1, CS, CSE1L, CSNK2B, CSTF1, CSTF2, CSTF2T, CSTF3, CTBP1, CTBP2, CTNNBL1, CTPS1, CTR9, CUL4B, CYCS, DARS2, DAZAP1, DBN1, DCTPP1, DDB1, DDX17, DDX21, DDX23, DDX27, DDX39A, DDX41, DDX42, DDX46, DDX5, DEK, DHX15, DHX16, DHX8, DHX9, DIABLO, DIAPH1, DKC1, DNAJA1, DNAJA3, DNAJC10, DNAJC17, DNAJC7, DNAJC8, DR1, DRAP1, DRG1, DSN1, DTYMK, DUSP12, DUT, DYNC1LI1, DYRK1A, EBNA1BP2, ECI2, ECPAS, EDC4, EDF1, EEF1A1, EEF1D, EEF1G, EEF2, EFEMP1, EFL1, EGFR, EHMT1, EHMT2, EIF1AX, EIF2B1, EIF2B2, EIF2B3, EIF2S1, EIF2S2, EIF2S3, EIF3A, EIF3B, EIF3E, EIF3F, EIF3H, EIF3I, EIF3L, EIF3M, EIF4A1, EIF4A3, EIF4B, EIF4E, EIF4G1, EIF5A, EIF5B, EIF6, ELAVL1, ELOB, ELP1, EMC8, EMG1, EML4, ENAH, ENSA, EPHB2, EPRS1, ERH, ERO1A, ERP29, ERP44, ESS2, EWSR1, EXOSC2, EXOSC4, EXOSC5, EXOSC7, EXOSC8, EXOSC9, FAF1, FAF2, FAM3C, FAM50A, FASN, FASTKD4, FBL, FEN1, FH, FIP1L1, FKBP4, FKBP5, FMR1, FN1, FNBP4, FRG1, FSCN1, FTO, FTSJ3, FUBP1, FUBP3, FUS, FXR1, FXR2, G3BP1, GABPA, GALNT2, GANAB, GATAD2A, GCN1, GET3, GFPT1, GGH, GID8, GIGYF2, GLRX3, GMEB1, GMPS, GNE, GNL3, GNPAT, GOLGA1, GOLGA2, GOLGA3, GPC1, GPKOW, GPR107, GPX7, GRPEL1, GRWD1, GSPT1, GSPT2, GTF2B, GTF2F1, GTF2F2, GTF2I, GTF3C2, GTF3C4, GUSB, H1-5, H2AZ2, HAT1, HCFC1, HDAC1, HDAC2, HDGF, HMBS, HMGB2, HMGB3, HMGN1, HNRNPA0, HNRNPA1, HNRNPA2B1, HNRNPAB, HNRNPC, HNRNPD, HNRNPDL, HNRNPF, HNRNPH1, HNRNPH2, HNRNPH3, HNRNPK, HNRNPL, HNRNPM, HNRNPR, HNRNPU, HNRNPUL1, HSD17B10, HSP90AA1, HSP90AB1, HSP90B1, HSPA14, HSPA5, HSPA9, HSPD1, HSPE1, HSPH1, HTATSF1, HUWE1, HYOU1, HYPK, IARS1, IDE, IGF2BP3, IGF2R, IGFBP2, IGFBP5, IK, ILF2, ILF3, ILKAP, IMPDH2, INTS13, INTS9, IPO4, IPO5, IPO9, IQGAP2, IVNS1ABP, KARS1, KCTD15, KDM1A, KDM3B, KHDRBS1, KHSRP, KPNA2, KPNA3, KPNA4, KPNB1, KRI1, LAMA4, LAMB1, LAMC1, LARP7, LARS1, LAS1L, LETM1, LIG1, LIG3, LIMA1, LMAN2, LMNB1, LONP1, LPCAT1, LRPPRC, LRRC59, LSG1, LSM1, LSM14B, LSM2, LSM3, LSM4, LSM6, LSM7, LSM8, LUC7L, LUC7L3, LYPLA1, LYPLA2, MAD1L1, MAD2L1, MAEA, MAGED1, MANF, MAPK7, MAPRE1, MATN2, MATR3, MCM2, MCM3, MCM4, MCM5, MCM6, MCM7, MDH2, MED16, MED20, MED4, MEX3D, MINPP1, MLLT1, MMP14, MPHOSPH10, MPO, MRE11, MRPL12, MRPL15, MRPL39, MRPL44, MRPL46, MRPS10, MRPS22, MRTO4, MSH2, MSH6, MSI1, MTA1, MTA2, MYDGF, MYG1, MYH10, MYL6B, MYO1B, NAA15, NAA50, NAB2, NANS, NAP1L1, NAP1L4, NASP, NBN, NCAPD2, NCBP1, NCBP2, NCBP3, NCS1, NDUFAF3, NDUFAF4, NELFA, NELFCD, NELFE, NFIB, NFIX, NFYB, NID1, NIP7, NKIRAS2, NLE1, NNMT, NOC2L, NOL11, NOLC1, NONO, NOP10, NOSIP, NPLOC4, NPM1, NPM3, NRBP1, NRDC, NRF1, NSDHL, NSFL1C, NT5DC2, NUBP1, NUCB1, NUCB2, NUCKS1, NUCLEOLIN, NUDC, NUDT1, NUDT21, NUMA1, NUP107, NUP133, NUP153, NUP155, NUP160, NUP188, NUP205, NUP214, NUP37, NUP43, NUP50, NUP54, NUP62, NUP88, NUP93, NUP98, NXF1, NXN, ORC3, OSBPL8, P3H1, P4HA1, P4HA2, P4HB, PA2G4, PAAF1, PABPC1, PABPC4, PAF1, PAFAH1B3, PAICS, PAIP1, PAK2, PAPOLA, PARN, PARP1, PBX1, PCBP1, PCBP2, PCBP3, PCBP4, PCNA, PCNP, PDAP1, PDCD5, PDCL3, PDIA4, PDIA5, PDIA6, PDLIM1, PDS5A, PELP1, PFAS, PFDN2, PFDN4, PFDN5, PHACTR4, PHB1, PIN4, PITRM1, PLIN2, PLOD1, PLOD3, PMF1, PMM2, PMPCA, PMPCB, PNISR, PNKP, PNN, POLD2, POLE3, POLR2A, POLR2B, POLR2C, POLR2E, POLR2G, PPA1, PPAT, PPIB, PPIC, PPIE, PPIG, PPIH, PPM1G, PPME1, PPP1R14B, PPP1R8, PPP4R1, PPP5C, PPP6R3, PPWD1, PRCC, PRG4, PRKCSH, PRKDC, PRKRIP1, PRMT1, PRP4K, PRPF19, PRPF3, PRPF31, PRPF38B, PRPF4, PRPF40A, PRPF6, PRPF8, PRRC2C, PSMA1, PSMA2, PSMA3, PSMA4, PSMA5, PSMA6, PSMA7, PSMB1, PSMB2, PSMB4, PSMB5, PSMB6, PSMB7, PSMC1, PSMC2, PSMC3, PSMC4, PSMC5, PSMC6, PSMD1, PSMD11, PSMD12, PSMD13, PSMD14, PSMD2, PSMD3, PSMD6, PSMD7, PSMD8, PSME3, PSMG1, PTBP1, PTBP3, PTGES3, PTK7, PTMA, PTMS, PUF60, PUM1, PUM2, PUS7, PXDN, PYCR1, QRICH1, RAB3GAP1, RAB3GAP2, RACK1, RAD21, RAD23A, RAD23B, RAD50, RAE1, RAI14, RALY, RAN, RANBP1, RANBP2, RANBP3, RANBP9, RANGAP1, RARS1, RBBP4, RBBP5, RBBP6, RBBP7, RBFOX2, RBM10, RBM12, RBM12B, RBM14, RBM22, RBM25, RBM39, RBM42, RBM4B, RBM5, RBM6, RBM8A, RBMX, RBPJ, RCN1, RCN2, RCOR1, RCOR3, RECQL, RFC2, RFC3, RFC4, RFC5, RNASEH2A, RNF113A, RNF40, RNMT, RNPS1, RO60, RPA1, RPA2, RPA3, RPAP3, RPL11, RPL12, RPL14, RPL9, RPLP0, RPLP1, RPLP2, RPN1, RPP30, RPP40, RPRD1A, RPRD2, RPS10, RPS2, RPS20, RPS21, RPS28, RPS3, RPS5, RRM1, RRP9, RSF1, RSL1D1, RSRC1, RSRC2, RTF1, RUVBL1, RUVBL2, S100A12, S100A9, SAE1, SAFB, SAFB2, SAP18, SAP30, SAP30BP, SART1, SART3, SCAF4, SCAF8, SDF2, SEC11A, SEC13, SEC16A, SEC24C, SEC63, SEPHS1, SERPINH1, SET, SETDB1, SF1, SF3A1, SF3A2, SF3A3, SF3B1, SF3B2, SF3B3, SF3B4, SFPQ, SFSWAP, SGF29, SGTA, SHMT2, SLC16A1, SLC16A3, SLC2A1, SLIRP, SLTM, SMAD4, SMARCA4, SMARCA5, SMARCB1, SMARCC1, SMARCC2, SMARCD1, SMARCE1, SMC1A, SMC2, SMC3, SMC4, SMCHD1, SMS, SNRNP200, SNRNP40, SNRNP70, SNRPA, SNRPA1, SNRPB, SNRPB2, SNRPC, SNRPD1, SNRPD2, SNRPD3, SNRPE, SNRPF, SNRPG, SNU13, SON, SOX9, SPIN1, SPP1, SREK1, SRM, SRP14, SRP72, SRP9, SRPK1, SRPK2, SRPRA, SRRM1, SRRM2, SRRT, SRSF1, SRSF11, SRSF2, SRSF3, SRSF4, SRSF5, SRSF6, SRSF7, SRSF9, SSB, SSBP1, SSRP1, STAG1, STAG2, STAU1, STAU2, STIP1, STMN1, STOML2, STRAP, STRN4, SUB1, SUGP1, SUMO1, SUMO2, SUPT16H, SUPT4H1, SUPT5H, SUPT6H, SYF2, SYMPK, SYNCRIP, TAF15, TAF7, TARDBP, TARS1, TBCA, TBCE, TBL1XR1, TCEA1, TCEAL4, TCERG1, TCF12, TCOF1, TCP1, TEAD1, TERF2, TERF2IP, TFCP2, TFG, TFRC, TGFBI, THOC6, THOC7, THOP1, THRAP3, THUMPD1, TIA1, TIAL1, TIMM44, TIMP2, TIPRL, TLE3, TM9SF4, TMED10, TMED9, TMEM165, TMPO, TNC, TNPO3, TOMM20, TOMM40, TOMM70, TOP1, TOR1A, TOX4, TP53I11, TPP2, TPR, TRA2A, TRA2B, TRAFD1, TRAP1, TRIM24, TRIM28, TRMT61A, TSEN34, TSN, TSNAX, TTLL12, TXLNA, TXLNG, TXN2, TXNDC5, TXNL4A, U2AF1, U2AF2, U2SURP, UAP1, UBA1, UBA2, UBAP2, UBAP2L, UBE2A, UBE2E1, UBE2G1, UBE2G2, UBE2I, UBE2K, UBE2O, UBE2Q1, UBE3A, UBFD1, UBQLN2, UBR4, UBXN7, UFD1, UGDH, UGGT1, UPF1, URI1, USF2, USP10, USP11, USP15, USP39, USP7, USP9X, UTP14A, UTP15, VBP1, VCP, WAPL, WBP11, WDR12, WDR18, WDR82, WRNIP1, WTAP, XPO1, XRCC1, XRCC4, XRCC5, XRCC6, YARS1, YBX1, YBX3, YEATS4, YTHDF2, YTHDF3, YWHAQ, ZC3H11A, ZC3H14, ZC3H15, ZC3H4, ZFR, ZMIZ1, ZNF207

Column: NIHMS1666748-supplement-1666748_Supp_Data9.xlsx-Terms_with_Genes_dn_grade_Glio-Symbol
Caption: for each proteomic signature of grade or stage (Fig. 5a and Fig. S9 and **Supplementary Data 9**)
Genes (773): ABAT, ABHD6, ABI1, ABI2, ABLIM1, ABR, ACADS, ACADVL, ACAN, ACSL6, ACY1, ACYP2, ADD1, ADD3, ADH5, AGFG1, AGFG2, AGPAT3, AHCYL1, AHNAK, AHSG, AIF1, AK1, AK5, AKAP12, AKR1A1, AKR1B1, AKR1C3, AKR7A2, ALAD, ALCAM, ALDH1A3, ALDH1L1, ALDH4A1, ALDH6A1, ALDH9A1, ALDOC, ALOX5, AMOT, AMPD3, AMT, ANK2, ANK3, ANKFY1, ANKMY2, ANTXR1, ANXA11, ANXA2, ANXA4, ANXA5, ANXA6, ANXA7, AP2M1, APBB1IP, APOD, APPL1, APPL2, ARAP1, ARF6, ARHGAP12, ARHGAP5, ARHGEF12, ARHGEF17, ARHGEF6, ARL8B, ARPC1A, ARSA, ASAH1, ASAP3, ASL, ATG3, ATG7, ATP1A1, ATP1A2, ATP1B2, ATP5ME, ATP9A, B4GAT1, BAG3, BBOX1, BBS1, BBS4, BBS7, BBS9, BDH2, BLOC1S1, BLTP1, BORCS6, BSCL2, BST1, BTN3A1, BTN3A3, C2CD5, CAB39L, CALB2, CALCRL, CAMK1, CAMK1D, CAMK2G, CAPN1, CAPN2, CAPN7, CAPNS1, CASK, CASP1, CAST, CAVIN3, CBR1, CBR3, CBR4, CC2D1A, CCDC22, CCDC92, CCDC93, CD151, CD38, CD44, CD59, CD81, CD9, CDC42, CDC42BPB, CDC42EP1, CDH10, CHL1, CHMP2A, CKAP5, CLEC3B, CLIC1, CLIP1, CLIP2, CLN5, CNDP2, COBL, COLEC12, COMMD9, COMT, COPS7A, COQ8A, CORO1A, CORO1B, COTL1, CPE, CPNE3, CPQ, CPT1A, CRIP2, CRK, CRYL1, CRYZL1, CSRP1, CTIF, CTNNA2, CTNNB1, CTNND2, CTSD, CTSF, CTSZ, CTTN, CYB5R1, CYB5R2, CYB5R3, CYFIP1, CYFIP2, CYLD, CYP27A1, CYRIA, CYRIB, DAB2, DAG1, DCAKD, DCN, DCPH1, DDAH1, DDAH2, DDR1, DENND4C, DGKG, DHRS1, DHRS7, DHRS7B, DLG1, DMD, DNAJB12, DNAJB4, DNPH1, DOCK1, DOCK2, DOCK4, DOCK9, DPYSL2, DPYSL3, DRG2, DSTN, DTNA, DYNLT3, ECHDC1, EHD1, EHD2, EHD3, EHD4, ELMO1, ELMO2, ELP5, EML2, EML3, ENDOD1, ENOPH1, ENTPD1, EPB41L1, EPB41L2, EPB41L3, EPB41L5, EPHX1, EPHX2, EPM2A, EPN2, EPS15, EPS8L2, ERBIN, ERI3, ESD, EXOC2, EXOC3, EXOC5, EXOC6B, EXOC7, EXOG, FABP5, FAH, FARP1, FAS, FBXO2, FBXO3, FCGR1A, FDXR, FER, FERMT1, FERMT2, FHIT, FHL1, FKBP8, FLII, FMNL1, FN3KRP, FNTA, FPGT, FRY, FYCO1, FYN, GALC, GALK1, GAMT, GAN, GAPDH, GAS7, GATM, GBP1, GBP2, GDAP2, GDI1, GDI2, GFAP, GGT5, GIMAP4, GIPC1, GJA1, GLOD4, GLUL, GMDS, GMFB, GMFG, GMPPA, GMPR2, GNA11, GNA12, GNA13, GNAI1, GNAI2, GNAI3, GNAQ, GNAS, GNB1, GNB2, GNB3, GNG12, GORASP1, GPD1, GPD2, GPM6B, GPRC5B, GPT, GPX1, GRAMD2B, GSDME, GSN, GSS, GSTA4, GSTM3, GSTM4, GSTO1, GSTP1, GSTT1, GSTZ1, GUCY1A2, GUCY1B1, GYG1, HAAO, HCK, HDAC6, HDHD3, HEBP1, HERC4, HGS, HIP1R, HNMT, HRAS, HRG, HSD17B12, HSD17B8, HSPA12A, HSPA2, HSPB8, ICAM1, IFIT1, IFIT3, IGFALS, IKBKB, IL16, ILK, IMPA1, IMPACT, INF2, INPP1, INPP4A, INPP5F, INPPL1, IQSEC1, IQSEC2, IRF9, ISOC2, ITGA3, ITGA7, ITGAV, ITGAX, ITGB2, ITGB8, ITM2B, ITM2C, ITPK1, ITPR1, ITPR2, ITPR3, ITPRID2, ITSN1, IVD, JAK1, JUP, KANK2, KCTD12, KDSR, KIF13B, KIF1C, KIF2A, KRT4, KRT7, KRT8, KRT85, KRT86, LANCL1, LAP3, LGALS1, LGALS3, LHPP, LIMCH1, LIMS1, LIN7A, LIN7C, LLGL1, LMCD1, LMOD1, LPXN, LRP1, LTA4H, LYN, MAN2C1, MAOA, MAOB, MAP1A, MAP1B, MAP4, MAP4K4, MAP7, MAPK1, MAPK3, MAPK8, MAPK9, MAPRE2, MDH1, ME1, ME3, MECP2, MEMO1, METAP2, MGLL, MICALL2, MINDY1, MINDY2, MNDA, MOCS3, MPDU1, MPDZ, MPI, MPP1, MRAS, MT1E, MT1X, MTAP, MTM1, MTMR1, MTMR3, MTR, MTSS1, MTSS2, MVP, MYD88, MYH14, MYLK, MYO1C, MYO6, NCAM1, NCKAP1, NCKAP1L, NDRG2, NDRG3, NDUFB3, NDUFB4, NEBL, NECAP2, NEK9, NEMF, NF1, NHERF1, NHERF2, NIT1, NIT2, NLRX1, NMD3, NME3, NPEPL1, NPEPPS, NQO2, NRCAM, NT5C, NT5E, NUDT3, NUMB, OGN, OPLAH, OPTN, OSBPL2, OSTF1, OTUD7B, P2RX7, PACS1, PACS2, PACSIN3, PADI2, PAFAH1B1, PALLD, PALM, PALMD, PALS1, PARP4, PARVA, PBLD, PBXIP1, PCBD1, PCDHGC3, PCMT1, PCYOX1, PCYT2, PDE6D, PDLIM2, PDLIM5, PEBP1, PEX5, PFKL, PFKM, PGAM2, PGGT1B, PGLS, PGM3, PHKA1, PHKB, PHLDA3, PHLDB1, PICALM, PIK3C3, PIK3CA, PIK3CB, PIK3R1, PIP4K2A, PIP4K2B, PIP5K1A, PIP5K1C, PITPNA, PITPNC1, PKM, PKP4, PLAAT3, PLCB2, PLCB3, PLCD1, PLCG2, PLCH1, PLD2, PLEC, PLEKHA2, PLEKHF2, PLEKHO2, PLIN3, PLLP, PLPP3, PLSCR4, PLXNB1, PLXNB2, PNPLA6, PNPO, PON2, PPFIA1, PPM1A, PPT1, PRDX1, PRDX6, PRKAA1, PRKAB2, PRKAG1, PRKCA, PRKCB, PRKCD, PRKCG, PRKD1, PSAT1, PTEN, PTP4A1, PTP4A2, PTPA, PTPN11, PTPRA, PTPRC, PTPRD, PTPRE, PURA, PYCARD, PYGL, PYGM, RAB13, RAB21, RAB22A, RAB23, RAB27A, RAB27B, RAB28, RAB30, RAB31, RAB33B, RAB35, RAB4A, RAB4B, RAB5A, RAB5B, RAB5C, RAB6A, RAB6B, RAB8A, RAB8B, RABGGTA, RAC1, RAC2, RALB, RALBP1, RAP1A, RAP2A, RAP2B, RAP2C, RARRES2, RASA3, RBKS, RCBTB2, RDH11, REEP5, REPS2, REXO2, RFTN1, RGN, RGS10, RHBDF1, RHOA, RHOC, RHOG, RHOQ, RNF123, RNH1, ROCK1, RPS6KA1, RPS6KA3, RPS6KA5, RRAGB, RRAS, RRAS2, RSU1, S100A1, S100A10, S100A13, S100B, SAMD4A, SASH1, SCAMP1, SCD5, SCRN1, SEC14L2, SEL1L, SEMA4D, SERGEF, SERPINA5, SERPINB1, SERPINB3, SERPINB6, SERPINB9, SH3BGRL, SH3BP1, SH3BP2, SH3GLB1, SH3GLB2, SHMT1, SIPA1L1, SIRT5, SKIC2, SKIC3, SLC12A4, SLC15A2, SLC1A3, SLC20A2, SLC25A20, SLC2A5, SMAD1, SMAD2, SMAD3, SMAD5, SNAP23, SNF8, SNTA1, SNTB1, SNTB2, SNX1, SNX15, SNX17, SNX2, SNX27, SNX3, SNX5, SNX6, SORBS1, SORBS2, SORBS3, SORL1, SPARC, SPART, SPTAN1, SPTBN1, SPTBN4, SRR, SSH3, STAM, STAM2, STAT5A, STAT5B, STIM1, STK10, STK11, STK38, STK38L, STOM, STON1, STRN3, STXBP3, STXBP6, SULT1A1, SUSD5, SVIL, SWAP70, SYK, SYNE1, SYNM, TACC1, TALDO1, TAOK3, TBC1D1, TBC1D17, TBC1D5, TBC1D9B, TBXAS1, TENM4, TEX2, THSD7A, THTPA, TIAM1, TJP1, TKFC, TLN2, TMBIM1, TMEM9B, TMOD1, TMOD2, TMT1A, TMX2, TNIK, TNS1, TNS2, TNS3, TOLLIP, TOM1, TOM1L2, TP53BP2, TP53I3, TPP1, TRAPPC9, TRIM2, TRIM22, TRIM3, TRIP6, TSC22D4, TYK2, UBA6, UBXN6, UEVLD, UFL1, UGP2, UROS, USP46, UTRN, VAMP5, VAV1, VCAN, VIPAS39, VPS11, VPS13A, VPS13C, VPS16, VPS26C, VPS33A, VPS33B, VPS35, VPS39, VPS41, VPS45, VTI1B, WASF3, WASHC3, WASHC4, WASHC5, WBP2, WDFY3, WDR1, WDR48, WWC1, WWOX, YES1, YWHAE, ZBTB20, ZC3HAV1, ZFYVE21

Column: NIHMS1666748-supplement-1666748_Supp_Data9.xlsx-Terms_with_Genes_up_grade_UCEC-Symbol
Caption: for each proteomic signature of grade or stage (Fig. 5a and Fig. S9 and **Supplementary Data 9**)
Genes (344): AAMP, ABCA7, ABHD11, ABI3, ACAA1, ACAP1, ACOT13, ACP5, ADA, ADI1, ALDH1L2, ALDOC, ALKBH7, ANLN, AOC1, APOBEC3G, APOE, APOL3, ARFGAP1, ARHGAP25, ARK2N, ASAP1, ASF1A, ASNS, ASPM, ATAD2, ATG2A, ATP6V1A, ATP6V1B2, ATP6V1C1, ATP6V1E1, AURKA, BAG6, BAK1, BIN2, BLVRB, BMP2K, BOLA2, BTK, C1QA, C1QB, C1orf52, CACYBP, CALR, CALU, CAPG, CASP8AP2, CBS, CCL5, CCNA2, CCNB1, CCNB2, CCT3, CCT7, CD38, CDCA3, CDCA8, CDK1, CDK2, CDKAL1, CDKN1B, CDV3, CEBPB, CENPF, CENPT, CFL1, CHMP5, CITED4, CKS1B, CKS2, CMPK2, COTL1, CPZ, CRABP1, CRLF3, CTSA, CYRIB, DAXX, DBR1, DCK, DCP1A, DEF6, DEK, DENND6A, DHCR24, DHPS, DHRS12, DHX34, DLGAP5, DLST, DMXL2, DNAJA3, DNASE2, DOCK2, DOCK8, DOK2, DOT1L, DTL, ECH1, ECT2, EEF1AKMT2, EEF1D, EIF1, EIF2AK2, EIF2S1, EIF2S2, EIF2S3, EIF3E, EIF4H, EIF5, ELOC, EPB41L5, EPS15, ETS1, FABP3, FAF1, FAM50A, FBXO2, FCHSD2, FGA, FNBP1, FYB1, GBP1, GBP2, GBP5, GET4, GIMAP4, GIMAP6, GINS1, GLDC, GLMP, GLS, GLUD1, GMNN, GMPS, GNS, GPNMB, GPX4, GRB2, GRK2, GRK6, GRPEL1, GRSF1, HAT1, HEBP1, HELZ2, HEPHL1, HERC5, HJURP, HMCES, HMGB3, HNRNPH3, HPRT1, HSPA9, HSPD1, ICAM1, IFI30, IFI44, IGLL5, IL16, IMPA2, IMPDH1, IMPDH2, INPP5D, IRF4, ITGAL, ITIH2, JUND, KDM2A, KIF11, KIF2C, KIFC1, KLC3, L1CAM, LCP2, LUC7L2, MAFG, MAGI3, MAN2B1, MAP4K1, MAPRE1, MCRIP2, MDC1, MIS18A, MKI67, MKNK1, MRTFA, MSH6, MT1E, MT1F, MT1G, MT1X, MT2A, MTCL2, MTHFD2, MTHFD2L, MZB1, NAGK, NANP, NASP, NCAPG, NCKAP1L, NCOA4, NDRG1, NDRG3, NDUFAF3, NDUFAF7, NFU1, NFYA, NME4, NPL, NR2C2AP, NRGN, NT5C2, NT5DC1, NUDT1, NUDT8, NUSAP1, OGA, OGFR, OLA1, OPLAH, OTUD6B, OTULIN, OVOL2, OXNAD1, PA2G4, PABPC4, PAFAH1B3, PAPOLG, PARP10, PBK, PCMT1, PCNA, PDCD5, PDK1, PDXP, PFDN4, PFDN5, PFN1, PGP, PHYH, PIK3AP1, PLD3, PLEK, PLEKHO1, PLK1, POLRMT, PPIF, PPIG, PPP1R3D, PPP4R2, PRDX1, PSME1, PSPH, PTMA, PTOV1, PTPRD, PTPRF, PTRHD1, PUS10, PYCR1, PYCR2, RBBP6, RBM33, RCN3, RENBP, REXO1, RFC4, RGS10, RNF10, RPE, RRAGC, RRM2, SAP30BP, SAR1A, SAR1B, SASH3, SASS6, SCO2, SCUBE3, SCYL1, SDHAF2, SH3BP1, SHCBP1, SIPA1, SKI, SLBP, SLC4A1AP, SMCHD1, SOD1, SPIRE1, SSBP1, SSU72, STARD5, STAT1, STAT4, STAU2, STIP1, STUB1, SUMF1, SUZ12, TACC3, TAF11, TAGLN2, TAOK3, TBC1D10C, TBCC, THBS1, THBS2, THEMIS2, TNPO3, TOE1, TOP1, TOP2A, TPD52, TPD52L2, TPK1, TPX2, TUSC2, TXNDC5, TYMP, UBE2C, UBE2M, UBE2S, UBE2T, UBE2V2, UCHL1, USP15, VAT1, VBP1, VCAM1, WAPL, WARS1, XPO1, YARS1, YWHAB, YWHAG, YWHAZ, YY1AP1, ZGPAT, ZNF217, ZNF706, ZWINT

Column: NIHMS1666748-supplement-1666748_Supp_Data9.xlsx-Terms_with_Genes_dn_Grade_UCEC-Symbol
Caption: for each proteomic signature of grade or stage (Fig. 5a and Fig. S9 and **Supplementary Data 9**)
Genes (263): ABCD4, ACSL5, AK7, ALCAM, ALG14, ALG2, ANAPC4, ANTXR1, AP3B1, AP3B2, AP3D1, AP3M1, AP3M2, ARHGAP26, ARHGAP32, ARHGEF12, ARNT2, ATM, ATP1B2, ATP2C1, AVEN, BBIP1, BBS1, BBS2, BBS4, BBS5, BBS7, BBS9, BCL2L13, BCR, BLTP1, BRIX1, C2CD5, CADPS, CAMSAP1, CCDC61, CDC16, CDC23, CDS1, CELSR1, CEMIP, CEP57, CEP70, CEP83, CETN2, CFAP410, CFAP45, CIB1, CLCN3, CNOT3, CNTLN, COASY, COG1, COG3, COG4, COG5, COG7, COG8, COL3A1, COPS3, CROCC, CSNK1G1, CSNK1G2, CSNK1G3, CTNNA2, CTSO, DCAKD, DCTD, DGCR2, DHRS1, DNAL4, DOP1A, DPH7, DPY19L3, DYNC2H1, DYNC2I1, DYNC2LI1, EFCAB7, EI24, EIF4G3, ENDOG, EXTL2, FAM120B, FAM169A, FARP1, FAS, FBXO21, FBXO22, FBXO4, FBXW9, FMN1, FNDC3A, FOCAD, FZD3, GALNT10, GASK1B, GHDC, GLG1, GNA14, GNG12, GOLM2, GRAMD2B, H1-0, H6PD, HKDC1, HLA-DMA, HOMER1, HOMER2, HP1BP3, HPS4, ICMT, IFT122, IFT140, IFT172, IFT22, IFT38, IFT43, IFT46, IFT52, IFT54, IFT56, IFT57, IFT70A, IFT74, IFT80, IFT81, IFT88, INTS1, INTS4, IQGAP2, KATNB1, KBTBD4, KCNQ1, KDM5A, KIF27, KRT84, LAS1L, LCA5, LPCAT2, MACROH2A2, MAN2A2, MAP9, MARK1, MCF2L, MGAT5, MIEF1, MME, MMP7, MOXD1, MTX3, MYO1E, MYO5C, NBAS, NDUFC1, NDUFC2, NEK1, NME5, NME7, NOC3L, NPTN, NR2C1, ODAD4, PDZD8, PHLDA1, PIGN, PIK3C2A, PITPNC1, PITPNM2, PKP4, PLCB1, PRKAA1, PSD3, PTPRG, PTRH2, PXYLP1, QSOX2, RABGAP1, RCBTB2, RGL1, RMDN2, RNASEL, ROR2, RPF2, RPL19, RPL24, RPL29, RPL3, RPL36AL, RRP12, RUNDC1, SCFD2, SGSM3, SHROOM2, SKIC3, SLC12A6, SLC15A2, SLC25A35, SLC25A46, SLC37A4, SLC44A1, SLC44A3, SLC60A2, SLC61A1, SMAD2, SNAP23, SNF8, SNX14, SNX4, SNX7, SPATA18, SPPL2B, SRGAP3, STING1, STK33, STRA6, STX8, STXBP4, SYNE2, TBC1D30, TBX2, TCHP, TCTN2, TCTN3, TESC, TEX10, THG1L, TJP1, TLR3, TM9SF1, TMEM101, TMEM231, TRAF3IP2, TRAPPC6A, TRIM13, TRIM32, TSGA10, TSPAN3, TSPAN9, TTC21B, TTC8, TVP23B, UBE4A, UBR1, ULK3, USP35, USP6NL, VPS13C, VPS16, VPS18, VPS36, VPS39, VPS41, WASHC4, WASHC5, WDR19, WDR35, WFS1, ZBTB17, ZBTB20, ZDHHC17, ZFYVE27, ZMYM2, ZNF703

Column: NIHMS1666748-supplement-1666748_Supp_Data9.xlsx-Terms_with_Genes_up_grade_OV-Symbol
Caption: for each proteomic signature of grade or stage (Fig. 5a and Fig. S9 and **Supplementary Data 9**)
Genes (65): AP5Z1, APOBEC3G, ATXN2, BCL7B, CCNE1, DDI2, DHX58, EDF1, EED, EEF2K, GBP1, HCLS1, HLA-A, IFIT1, IFIT3, KHNYN, LIG1, LIPA, MAP2K2, METTL17, MTDH, MX1, NAPB, NCAPG, NMI, NSMCE2, NT5C3A, NT5DC1, NUFIP2, NUMB, PCMT1, PDCL3, PDIA3, PRKD2, PSME4, PTPRF, RAB3IP, RAB4B, RNF213, RPN2, SAMD9, SAMHD1, SEC23B, SIGLEC1, SLC1A5, SLC35A2, SLC43A2, SMARCD2, SMC4, SRPRA, STAT1, STRN, TACC3, TK1, TRAPPC13, TRIP11, UBAP1, UBE2C, USP18, UVRAG, VAMP5, WARS1, YIF1B, ZC3HAV1, ZNRD2

Column: NIHMS1666748-supplement-1666748_Supp_Data9.xlsx-Terms_with_Genes_dn_grade_OV-Symbol
Caption: for each proteomic signature of grade or stage (Fig. 5a and Fig. S9 and **Supplementary Data 9**)
Genes (66): ADH5, AFM, AHSG, APOH, ARL2BP, ARL6, BDH2, C3, CAPN2, CD5L, CETN2, CFHR2, CFI, CLEC11A, COL2A1, CRIP2, CRMP1, CUL7, CUL9, CYB5B, DDB1, DHX38, DPYSL2, EDC4, EFEMP2, EPDR1, FAHD1, GAR1, GC, GNPDA2, IGFALS, INCENP, INPP4B, ITGA2, LMO7, LMTK2, LTF, MACROH2A2, MAP1A, MELTF, MLYCD, NLRX1, NUTF2, P3H2, PAN2, PCOLCE, PLTP, PPP1CB, PPP1R9B, RO60, SCCPDH, SERPING1, SH3BP4, SORBS2, SPIN1, SRPX2, TK2, TMEM231, TPPP3, TPRG1L, TRUB1, UFC1, VIM, WDR19, WDR37, WDR82
